Source: Rummagene, which extracts columns of genes from supplementary tables. Genes are given as human symbols even where the study used another organism, and not in the table's order.

Genes (5): DNMT1, DNMT3A, DNMT3B, GAPDH, LRP1B
Column: 13072_2025_Article_592.nxml-Table_2-Gene_name

Paper: PMC12063281
